Gene lists read by software from the paper's tables and supplementary files (Rummagene). Names were converted to human gene symbols, whatever the organism studied; row order is not kept.

Genes (5): ATM, CTSG, SERPINA1, SFXN1, TAT
Column: bmfh-37-031.nxml--Primer_sequence_5_3

Paper: PMC5897238
